Paper: PMC11155468
Gene lists read by software from the paper's tables and supplementary files (Rummagene). Names were converted to human gene symbols, whatever the organism studied; row order is not kept.

Column: v319.xml-Table_1-CLINICAL_PROVIDERS_PHYSICIANS_NURSE_PRACTITIONERS_NURSES
Genes (8): ID1, C7, C2, C9, C3, C5, C4A, C6
